Paper: PMC12508679
Source: Rummagene, which extracts columns of genes from supplementary tables. Genes are given as human symbols even where the study used another organism, and not in the table's order.

Column: CPR-58-e70044.nxml-TABLE_2-Gene
Genes (6): GJA1 IGF1 VIM TAGLN GAPDH SOX9
